Paper: PMC4092067
Gene lists read by software from the paper's tables and supplementary files (Rummagene). Names were converted to human gene symbols, whatever the organism studied; row order is not kept.

Column: pone.0101685.s010.xlsx-Haplotype_associations-Gene
Caption: NHL risk, however none were more significant than the associations from single SNP analyses (**Table S4**)  Full list of haplotype associations (p<0.05) for DNA repair genes associated with NHL in our study. (XLSX)  Click here for additional data file
Genes (16): ATM ATR CCNH CHEK1 ERCC1 FANCL GTF2H1 MRE11 MSH4 MSH6 NEIL3 POLQ RAD51C RPA3 TDG TDP1

Column: pone.0101685.s009.xlsx-109_SNP_associations-Unnamed_0
Caption: 0.05 and MRE11A (rs625245, OR = 0.84, 95% CI: 0.69–1.01, p = 0.05). See **Table S3**  Results of single SNP associations analysis of tSNPs in DNA repair genes with the risk of NHL observed in our study, including 109 SNPs genotyped in stage 1 and stage 2. (XLSX)  Click here for additional data file
Genes (23): ATM ATR BRCA1 CCNH CHEK1 ERCC1 FANCL GTF2H1 MRE11 MSH2 MSH4 MSH6 NEIL3 PMS2 POLB POLQ RAD51C RAD54L RPA3 TDG TDP1 XRCC1 XRCC4

Column: pone.0101685.s011.xlsx-Stratified_AJ_analysis-Unnamed_0; pone.0101685.s012.xlsx-Epistatic_SNPxSNP_associations-Locus_1
Caption: to be largely driven by non-AJ subsets which are predominant in our case population (**Table S5**)  Stratified AJ and non-AJ results for SNPs associated with NHL in the main effect aggregate analysis. (XLSX)  Click here for additional data file
Genes (10): ATM ATR CCNH CHEK1 GTF2H1 MRE11 MSH2 MSH6 POLQ TDP1

Column: pone.0101685.s008.xlsx-SNP_and_Gene_List_Selection-Gene
Caption: two experimental methods. After merging, 87 DNA repair genes were identified for the study (**Table S2**)  List of DNA repair genes and tagging SNPs genotyped. Chromosome and base pair position are based on GRCh37/hg19 build. Allele frequencies calculated among our sample population.(XLSX)  Click here for additional data file
Genes (84): ATM ATR BLM BRCA1 CCNH CHEK1 CHEK2 DDB1 DDB2 DMC1 EME2 ERCC1 FANCA FANCC FANCD2 FANCE FANCF FANCL FANCM GTF2H1 GTF2H3 HELQ HUS1 LIG1 LIG3 MBD4 MDM2 MDM4 MGMT MLH1 MLH3 MNAT1 MPG MRE11 MSH2 MSH3 MSH4 MSH6 MUS81 NEIL1 NEIL2 NEIL3 OGG1 PCNA PER1 PMS1 PMS2 PNKP POLB POLD1 POLE POLG POLH POLL POLM POLQ PRKDC RAD1 RAD18 RAD50 RAD51 RAD51C RAD52 RAD54B RAD54L RAD9A RECQL4 RECQL5 RPA1 RPA2 RPA3 SMUG1 SPO11 TDG TDP1 TP53 UNG WRN XPA XPC XRCC1 XRCC2 XRCC3 XRCC4

Column: pone.0101685.s014.xlsx-Annotation_of_imputed_SNPs-Gene
Caption: molecular exploration. The detailed list of imputed SNPs with predicted functional impact is in **Table S8**  Summary of tagging and imputed SNPs in DNA repair genes associated with NHL risk with high predicted functional impact. Functional information was annotated using ANNOVAR, and included data generated from the ENCODE project.(XLSX)  Click here for additional data file
Genes (6): ATM GTF2H1 MRE11 MSH2 POLQ TDP1

Column: pone.0101685.s012.xlsx-Epistatic_SNPxSNP_associations-Locus_2
Caption: the aggregate analysis. However, none of these associations survived the adjustment for multiple testing (**Table S6**)  Results from pairwise SNP-SNP interaction associations of tSNPs in DNA repair genes with NHL risk. A) Pairwise comparisons among the 15 tSNPs associated with NHL risk in the aggregate main effect analysis. B) Pairwise comparisons of 15 tSNPs with all additional SNPs genotyped in both stage 1 and stage 2 (n = 94). Associations between MRE11A and NBS1 are shaded in grey.(XLSX)  Click here for additional data file
Genes (20): ATM ATR BRCA1 CCNH CHEK1 ERCC1 FANCL GTF2H1 MRE11 MSH2 MSH4 NEIL3 PMS2 POLQ RAD51C RPA3 TDG TDP1 XRCC1 XRCC4
